Paper: PMC6938408 (part 2 of 2)
Source: Rummagene, which extracts columns of genes from supplementary tables. Genes are given as human symbols even where the study used another organism, and not in the table's order.

Column: pone.0226190.s004.xlsx-C70-RPL37A
Caption: The gene membership per community are reported in **S4 Table**  The gene membership per community found by means of the proposed method.(XLSX)  Click here for additional data file
Genes (38): HIC2 MAML1 IFT20 CUX1 TMCC1 ANAPC2 GAK RUFY1 MZF1 APBA3 GABARAP DDX17 ZRSR2 LIPE MAP2K2 SEC23A NOP2 LONP1 FBXO11 CIC TRADD SFI1 RAC1 PLEKHF1 NME3 ECHDC2 SMARCC2 SFSWAP MGAT5 OAZ1 XPO7 GMEB2 TBC1D17 ABCC10 CARS2 ENO1 SCRIB PIAS4

Column: pone.0226190.s004.xlsx-C71-GRK2
Caption: The gene membership per community are reported in **S4 Table**  The gene membership per community found by means of the proposed method.(XLSX)  Click here for additional data file
Genes (5): IFFO1 ATG4B SEC16A DMPK JAG2

Column: pone.0226190.s004.xlsx-C72-RECK
Caption: The gene membership per community are reported in **S4 Table**  The gene membership per community found by means of the proposed method.(XLSX)  Click here for additional data file
Genes (5): NR4A1 PSMD7 AVPI1 IFNAR2 BEGAIN

Column: pone.0226190.s004.xlsx-C73-SNORD73A_RPS3A
Caption: The gene membership per community are reported in **S4 Table**  The gene membership per community found by means of the proposed method.(XLSX)  Click here for additional data file
Genes (43): RAB9A PRPSAP2 ATRAID CCNI NACA SPATA20 RAB14 TMED10 STOML1 NPM1 MMADHC RPL22 RPS21 UQCRB RPL10A SPART SMARCD3 RPS24 RPS6KA4 RPS7 HCFC1R1 EIF2S2 RTN4 TGOLN2 RPL35A RPL36AL CMPK1 SERBP1 PCNA RPL3 EIF1 PPP1R8 GDI2 EIF4B BNIP3L CLASP2 SENP6 KAT2A TPPP TMEM59 HDDC2 BTF3 RTRAF

Column: pone.0226190.s004.xlsx-C74-SKP1
Caption: The gene membership per community are reported in **S4 Table**  The gene membership per community found by means of the proposed method.(XLSX)  Click here for additional data file
Genes (44): IPO5 MNT SGSM2 SCP2 RNPS1 PCBP2 XRCC5 CAPZA1 CAPZA2 TNK2 UNC50 PSAT1 SEMA4A CELSR3 CD9 CNN3 FBXW11 CREG1 HLA-DRB1 GOLPH3 LAP3 HSBP1 LAMTOR5 SLC16A1 CAPRIN1 CD59 CTNNB1 METAP2 PRKAR1A TM9SF2 SRI PDCD10 UFC1 HNRNPA0 KCNS1 HLA-DRA TMX2 SELENOT SELENOF CD63 DAD1 CAT NAA50 AAK1

Column: pone.0226190.s004.xlsx-C75-RAB3GAP1
Caption: The gene membership per community are reported in **S4 Table**  The gene membership per community found by means of the proposed method.(XLSX)  Click here for additional data file
Genes (43): URGCP SAP18 SLC25A5 DIPK1A PSMA2 CHMP5 EIF3A TMEM223 RBX1 EPB41L3 TMED2 GTF3C1 PPIB UBR4 SLC30A9 AZIN1 CFAP20 EIF4H TSN POLR2H XYLT1 LMBRD1 USO1 C11orf58 A2M ABCC5 CTIF WIPF2 GALC PSMD10 EID1 NCAM1 PDIA3 SRP14 UBE2E1 SSBP1 KLC2 CNBP EI24 WDR11 SERINC1 PSMA3 CDC50A

Column: pone.0226190.s004.xlsx-C76-HLA-B
Caption: The gene membership per community are reported in **S4 Table**  The gene membership per community found by means of the proposed method.(XLSX)  Click here for additional data file
Genes (7): UBA3 EIF3D SEC63 PDE4B HNRNPR NIPSNAP2 NAE1

Column: pone.0226190.s004.xlsx-C77-HSPA1L_HSPA1B_HSPA1A
Caption: The gene membership per community are reported in **S4 Table**  The gene membership per community found by means of the proposed method.(XLSX)  Click here for additional data file
Genes (45): RBM14 MS4A6A HSPD1 CHORDC1 DNAJB6 DNAJB4 IFRD1 KCNE4 SERPINH1 HSPA6 POSTN CHAC1 HSPA4L MKNK2 TENT5A GFPT2 TARDBP HDGF XPO1 ATF3 SH3BGR PTOV1 MRPL18 CACYBP FKBP4 HSPB1 ID3 MCL1 NMB SLC22A17 KLHL21 AEBP1 DDIT4 STIP1 AKR1C1 NUPR1 AHSA1 NFIL3 PXDC1 SPR RGS2 NUDT9 DNAJB1 IER5 MTHFD2

Column: pone.0226190.s004.xlsx-C78-CRYAB
Caption: The gene membership per community are reported in **S4 Table**  The gene membership per community found by means of the proposed method.(XLSX)  Click here for additional data file
Genes (12): HERPUD1 SLC35G2 LARP4 YY1 HSP90AB1 RSRC2 REXO2 TBPL1 WAC SERP1 OGA HSPH1

Column: pone.0226190.s004.xlsx-C79-HUWE1
Caption: The gene membership per community are reported in **S4 Table**  The gene membership per community found by means of the proposed method.(XLSX)  Click here for additional data file
Genes (38): PTGES3 HIBCH FOS CRYZ ABLIM1 NUP153 JUN PGD TP53BP2 HSPE1 UBE2D3 EPHX1 BAG3 HSPA9 FXR1 PDIA6 AKR1C3 DNAJA1 CUL3 ANXA1 SPATS2L HNRNPA2B1 ODC1 TXNRD1 CCT4 P4HA1 BAMBI BANF1 NQO1 ABHD3 SMAD1 SLC3A2 CEPT1 TKT SLC7A11 ST13 TCEAL9 EIF3E

Column: pone.0226190.s004.xlsx-C80-UBC
Caption: The gene membership per community are reported in **S4 Table**  The gene membership per community found by means of the proposed method.(XLSX)  Click here for additional data file
Genes (58): LAPTM4A SEC24B TARS1 TCEA1 LAPTM4B TMED5 HADH HSPA5 POLDIP2 CPNE3 PNRC1 RPL19 MARCKS PPP2CB BTG1 EIF3H PNRC2 RASL10A ARL6IP5 FAM120A KCTD12 RSL24D1 AGPAT5 ELP1 PCBP1 STARD7 RPL6 SF1 FNDC3A MEGF9 EIF4G2 IL6ST NFE2L2 MAF NFX1 WDR83OS RPF1 ADNP COPS2 PRDX1 G3BP1 RAB21 MFF GRAMD2B MPDZ EMC3 ERP29 ELOVL5 RPS27L YWHAQ VPS26A TMEM176B SQSTM1 GATM EPS15 APC AQP4 FERMT2

Column: pone.0226190.s004.xlsx-C84-LAMP1
Caption: The gene membership per community are reported in **S4 Table**  The gene membership per community found by means of the proposed method.(XLSX)  Click here for additional data file
Genes (74): ANP32B GTPBP8 RRP1B GRM3 RRAGC NFASC PAQR4 SRPK3 APBB2 CD22 ARHGAP17 GGCX MCF2L AOPEP SEMA4C SNAPC4 OGG1 SIRT2 R3HCC1 KDM4B MINDY1 KCNMB4 PLEKHG3 NACAD MVB12B IL1RAPL1 CAPN3 KIAA0930 NDE1 NKX2-2 ATRN DYNC1LI2 TFEB ABCA1 SCAMP2 EFS NKIRAS2 WASF2 ANKZF1 GUSB PARP12 PI4KB COL16A1 SEC14L5 RALGDS WSB1 TJAP1 NCOA2 MAP6D1 TULP3 MAP3K11 CDR2L ZCCHC24 HAPLN2 DDX18 EML2 PARK7 LDLRAP1 SPDEF DOHH CYP4F12 CNOT2 MYRF INSR PIEZO2 FAM3A SRRT TMC6 GALNT6 PRKCSH DYSF PTP4A2 SNX11 CDK19

Column: pone.0226190.s004.xlsx-C85-MBP
Caption: The gene membership per community are reported in **S4 Table**  The gene membership per community found by means of the proposed method.(XLSX)  Click here for additional data file
Genes (72): HIP1R LPP BAIAP3 MFSD11 NPIPB15 TMEM147 CLIP2 ASMTL FGFR3 EEF1D IPO13 USP47 PCDH9 PKN2 HAUS2 CENPB MICAL1 RBPJ DBT PCBP4 SNX6 KIF3B GPATCH8 MOBP HNRNPA1 MLH1 ZFYVE16 SFPQ RAPGEF3 SLC6A8 UBE2I RPS6KA1 KLHL24 USP34 FBXW12 BSDC1 PWP1 TRAK1 PTPA GLG1 KPNB1 ZNF721 BRD3 DNAJB2 WNK1 PRR11 UBE4B RRBP1 KHSRP RHEB MBD4 ALDH8A1 LAS1L EDF1 CC2D1A BRD2 BCAS1 TMEM63A RPS6KA2 WSB2 ACTN4 DESI1 DICER1 CDK18 LDB3 RAB1B PELI1 HIPK2 ENOSF1 ATP8B1 ZNF611 XRCC2

Column: pone.0226190.s004.xlsx-C86-PAQR6
Caption: The gene membership per community are reported in **S4 Table**  The gene membership per community found by means of the proposed method.(XLSX)  Click here for additional data file
Genes (18): DFFA PACS2 TRA2A SEPTIN4 NUMA1 PAIP2B GAB2 DEPTOR ABCA2 DHX15 SHTN1 COL9A2 SECISBP2L EFNA1 FHL1 TULP4 TSPAN15 AMOTL2

Column: pone.0226190.s004.xlsx-C87-BCL2L2-PABPN1_PABPN1_BCL2L2
Caption: The gene membership per community are reported in **S4 Table**  The gene membership per community found by means of the proposed method.(XLSX)  Click here for additional data file
Genes (68): TOB2 CLUH R3HDM4 UBAP2L MYO15B PHLDA3 PGAP3 FAM53B MPST SREBF1 DUSP22 ZNF688 CEACAM5 CLASRP BLTP1 CAP1 GTSE1 PPP1R13L PTDSS2 MIIP ZNF419 SLC38A7 PPDPF KAZN SF3A2 SOX10 KLF9 DNAH3 HAUS7 TBC1D13 TOP3A IP6K1 STRADA GGA1 TNS1 NUP50 MYH14 SGTA METRN CDC16 ARFGAP1 EXOC7 UBAP2 REX1BD WDTC1 WDR6 ARHGAP1 EIF5B TCF7 ACACB LMTK1 TIPRL NRXN2 PSG9 GIPC1 SSH3 SH3BP2 USP4 EZH1 TECPR2 ENGASE PDCD6 CACFD1 HMGXB4 GTPBP1 CLCN7 GTF2H3 MVK

Column: pone.0226190.s004.xlsx-C88-PTPRO
Caption: The gene membership per community are reported in **S4 Table**  The gene membership per community found by means of the proposed method.(XLSX)  Click here for additional data file
Genes (79): MPP2 CLCN3 LRRFIP1 ZNF500 NOL7 CDK17 MAP4 FGFR1 ELOA KLF7 DENND2B B4GALT2 MAN2C1 TMCC2 SFTPC TNS2 NPLOC4 ZNF692 PPP1R16B ZC3H4 POLR2A TNPO2 SETX POLR1B RAB1A IGF2BP2 ZDHHC17 ALPK1 UBQLN4 NKTR SPG21 SMOX SLC25A16 AGRN ARAP1 RIOK3 DMWD DCAF7 UBE2A ZNF277 MED16 TCF20 IGF1R TSR1 POGZ CREB3L2 POU2F1 ZNF160 TAOK1 NAP1L4 TSG101 CTDSP1 DAPP1 EMID1 PGF KIDINS220 FAM193B DIP2A PRKAR2A TNPO1 NAA10 ARFRP1 SHC2 FOLR1 MZT2B PEX16 ZFHX4 SLC44A1 RAB7A RNGTT URM1 RDH11 ERCC5 RBCK1 SLC35E1 INF2 DNASE2 ALMS1 CHD4

Column: pone.0226190.s004.xlsx-C89-GUSBP9_GUSBP3
Caption: The gene membership per community are reported in **S4 Table**  The gene membership per community found by means of the proposed method.(XLSX)  Click here for additional data file
Genes (18): ABL1 HSD17B3 TDP2 PABPN1 ATMIN GOSR1 CSK TBC1D16 FOXO3 HADHA ITGAV RNF6 MYO9B PGAP2 ATG13 CLCN4 ZMYM3 RBM4B

Column: pone.0226190.s004.xlsx-C90-CERS1_GDF1
Caption: The gene membership per community are reported in **S4 Table**  The gene membership per community found by means of the proposed method.(XLSX)  Click here for additional data file
Genes (20): PIK3C2B ZNF710 SOX2 RBBP6 CAMKK2 ABHD4 RANGAP1 PPP1R9A TMEM132A JUND ZBTB16 GDI1 MAU2 PHF20 PARP6 BIN1 BCORL1 BICD1 TIMM44 DHCR7

Column: pone.0226190.s004.xlsx-C91-SPTBN1
Caption: The gene membership per community are reported in **S4 Table**  The gene membership per community found by means of the proposed method.(XLSX)  Click here for additional data file
Genes (90): GIT1 QTRT1 VAPA PLEKHO2 TPCN1 TGFB3 SEL1L VPS4A CES2 UROD EGFL7 ICAM2 RAB11B COX7A2 TMEM222 CBX1 RBBP7 G6PC3 COMT CCT5 RLIG1 KMT2A RPRD2 SON SFN MICU2 MPRIP BAD DIAPH1 NOP10 PALM EHMT2 DOLPP1 BRD4 ZMIZ2 DND1 MRPL48 TAPBP ARF4 KLHDC2 CTTN XPO6 CCDC47 RNF103 FLOT2 UQCR11 SMARCD1 CSTF2T SNW1 CPSF7 H2AZ1 SDCBP PEX5 IDH2 CNOT7 MTSS1 MPPED1 ATP10B MAPK1IP1L NUDCD3 GNAQ RETREG3 DMD RPL14 MRC2 UBA2 FEZ2 PNPLA6 UNC5B RGS11 WDFY3 PAAF1 SPDYE2 TRAPPC12 POMP OPTN PSMA7 SPCS2 GANAB PXN CREB3L1 GLP1R SOX15 PHKG2 ABHD11 NDST1 DSCAM AIP MBNL1 HDAC6

Column: pone.0226190.s004.xlsx-C96-SYT1
Caption: The gene membership per community are reported in **S4 Table**  The gene membership per community found by means of the proposed method.(XLSX)  Click here for additional data file
Genes (91): PAIP1 ADAM22 GABARAPL1 SLIT1 PHF24 PTDSS1 PLCB1 AKT3 RAB3A CHL1 MTCH1 PIP5K1B PTPRN2 TRIM37 COX6B1 AP3S1 VEZF1 SV2B RGS7 ADD2 SLC12A5 CLSTN1 GLS DCLK1 HS3ST2 PCLO GRIA2 MYH10 ATP6V1D ZHX2 STXBP1 FEZ1 PRKAR2B ATP2B2 PEG10 RNFT2 BEX1 GALNT11 FRY EEF1A2 MAP1B DNAJC12 SACS WDR7 ANO3 RABGAP1L ATP2B1 NUDT11 WIPF1 ARPC5L FAM234B CNNM1 GABBR2 OLA1 SGPL1 GABRA1 SNAPC5 L1CAM NAP1L2 SNAP25 CELF2 DLGAP2 NDUFA8 HECTD4 DNM1 LMO3 PTTG1 MRTFB ELOVL4 TSPAN13 SERPINI1 FGF1 PDS5B DIRAS2 KCNQ2 SEZ6L BASP1 CHN1 ATRNL1 NMNAT2 RYR2 BAIAP2 EIF2AK1 MAN1A2 SNX10 ZBTB18 ADGRB3 PAM FXYD7 CDK5R1 MLLT11

Column: pone.0226190.s004.xlsx-C97-VSNL1
Caption: The gene membership per community are reported in **S4 Table**  The gene membership per community found by means of the proposed method.(XLSX)  Click here for additional data file
Genes (75): IPCEF1 SYNE1 NRGN ENTPD3 RIT2 PCSK2 ABAT CYRIA SH3GL2 C2CD5 CRYM ANXA6 SMYD2 PCP4 EFHD2 ETV1 FEZF2 NEFL SS18L1 CNTNAP1 FN1 RALYL PEG3 INA HERC1 RIMS3 CEND1 OPN3 APOO NEFM SATB2 R3HDM1 CAMTA1 PDE4A EPB41L1 MEF2C C1orf115 SYNGR3 HOMER1 SCN1A SEPTIN6 ASIC2 RCAN2 VAMP1 MAP3K9 CSPG5 TAGLN3 RPH3A RAP2A PRKAR1B COX4I1 VDAC3 BTBD8 PTPRT EFR3A RGS4 BRINP2 NEFH PCSK1 RAP1GAP2 SNCB ELAVL4 CHGA FBXW7 NDEL1 IQSEC1 LPCAT4 ATP8A2 EPHB6 SV2A CAPRIN2 ENO2 ZNF365 ENTPD4 ESRRG

Column: pone.0226190.s004.xlsx-C98-EFCAB14
Caption: The gene membership per community are reported in **S4 Table**  The gene membership per community found by means of the proposed method.(XLSX)  Click here for additional data file
Genes (8): SYNGR1 ARPP21 ADCY1 LHX2 EHD3 MEST OGDHL DCTN1

Column: pone.0226190.s004.xlsx-C99-TMSB10
Caption: The gene membership per community are reported in **S4 Table**  The gene membership per community found by means of the proposed method.(XLSX)  Click here for additional data file
Genes (6): LDB2 NDUFA3 FXYD6 SORBS2 PBX1 PIP4K2C

Column: pone.0226190.s004.xlsx-C100-BTBD3
Caption: The gene membership per community are reported in **S4 Table**  The gene membership per community found by means of the proposed method.(XLSX)  Click here for additional data file
Genes (23): FOXJ3 NCKAP1 NPTX1 CEP68 EFNB3 ADARB1 LGI1 ZFPM2 CHST1 NDN APOC1 FHL2 NBEA MARCHF2 ATP1A1 TMEM35A DAPK1 ATP6V1G1 SLBP FBXO34 MAP2K4 CERS6 PNMA1

Column: pone.0226190.s004.xlsx-C101-ENC1
Caption: The gene membership per community are reported in **S4 Table**  The gene membership per community found by means of the proposed method.(XLSX)  Click here for additional data file
Genes (70): SLC24A3 KCND3 SLC17A7 NNAT HPCA COPS8 NELL2 RFK LAMP5 PLK2 PPP3CA MAN1A1 PLEKHB2 NPTX2 MXRA7 ARHGEF9 MMD SUSD4 LMO4 NCDN ARNT2 MCFD2 SLITRK5 CAP2 WDR1 SLC1A6 WASF1 NEUROD1 ACTR3B LY6H PPP3R1 C14orf132 SCG2 SCN3B NBL1 SLC1A1 ST6GALNAC5 LARGE1 AK5 CDK5 PLPPR4 CD24 MAPK1 PGRMC1 DLG3 LUC7L3 CAMK2A BBX GABRA5 NPTXR BAZ2B RIMBP2 DAAM2 TPI1 PCDH8 KCNAB1 GRIA1 HOPX NRN1 NR3C2 KCNJ6 OFD1 PRKCA C1orf216 CNKSR2 YWHAB CAVIN1 ADCY9 HPCAL4 FAM131A

Column: pone.0226190.s004.xlsx-C102-PHYHIP
Caption: The gene membership per community are reported in **S4 Table**  The gene membership per community found by means of the proposed method.(XLSX)  Click here for additional data file
Genes (10): VAMP3 LRRN2 SULT4A1 PLD3 SYP PTK2B THY1 SCAMP5 CLPTM1 PTPRN

Column: pone.0226190.s004.xlsx-C103-LOC101930324_NSF
Caption: The gene membership per community are reported in **S4 Table**  The gene membership per community found by means of the proposed method.(XLSX)  Click here for additional data file
Genes (58): WDR47 DGUOK SLC9A6 CACNA2D3 PI4KA TSPAN7 OPCML PGAM1 SYBU RTN1 GLRB KIAA0513 MOAP1 PNMA8A FAM162A RASGRP1 PPP2R5C SEZ6L2 CCT8 COBL TSPYL5 SYNJ1 UBQLN2 NSG2 REEP5 BRINP1 GUCY1B1 MKRN1 MYO10 CDC42 YPEL5 PSD3 SPINT2 ARF3 SNAP91 ATP6V1A GAP43 DYNLT3 DDX39A SSX2IP BMERB1 DDX24 CRTC3 TSPYL1 ERC2 GSTA4 PLCG1 SYN1 ATP2A2 PRDX2 MYT1L TERF2IP RNF41 STMN2 CACNB2 NRCAM PPP3CB CKB

Column: pone.0226190.s004.xlsx-C104-GFAP
Caption: The gene membership per community are reported in **S4 Table**  The gene membership per community found by means of the proposed method.(XLSX)  Click here for additional data file
Genes (74): CAMK2B FOXG1 OCRL RAB11A TOMM70 PTPRE FRRS1L TPM1 FAM13A NAP1L3 ATP6V0C DCP2 GAD1 KPNA3 PREPL EHBP1 SHOC2 EIF1AX SUMO3 QKI RAB13 PJA1 ZFAND5 DENND5A NPTN TOGARAM1 RANBP9 RBFOX1 SCAMP1 KIF3C RAB22A ARMCX2 UBE2M CALY NDRG3 TPR CKAP5 KCNK1 CCK TJP1 ACTN1 NGRN DKK3 SCN3A PFKP REEP1 SACM1L USP33 RASA1 LAGE3 TSPYL4 NRIP1 ACVR1 CHST15 BSN NIPA2 TMEM14A ISCU MAP4K4 PNMA2 COX5A ATRX DCLRE1C TRAK2 PCNT RHOT1 CHD7 GNAS PPP2CA PIK3CB NARS1 SRPRA KRAS ARHGEF3

Column: pone.0226190.s004.xlsx-C105-ADD3
Caption: The gene membership per community are reported in **S4 Table**  The gene membership per community found by means of the proposed method.(XLSX)  Click here for additional data file
Genes (10): TMEM151B GNG3 HIVEP2 DDHD2 OPA1 AP3B2 P4HTM FOCAD ARHGEF10 CAMK1G

Column: pone.0226190.s004.xlsx-C106-COL5A2
Caption: The gene membership per community are reported in **S4 Table**  The gene membership per community found by means of the proposed method.(XLSX)  Click here for additional data file
Genes (17): CACNG3 MET AKAP12 CTXND1 ADGRB2 TRIM36 EFNB2 GOT2 TNFRSF21 GRM5 RIPOR2 ITPR1 CAMKV FKBP1B ECPAS ATP9B PPP1R7

Column: pone.0226190.s004.xlsx-C107-NDUFA4
Caption: The gene membership per community are reported in **S4 Table**  The gene membership per community found by means of the proposed method.(XLSX)  Click here for additional data file
Genes (55): ZFYVE9 SERINC3 TMEM14B ANKRD28 NDUFV2 CHMP2A PSMB5 GLOD4 COX11 PSMC6 CIRBP NDUFS3 TTC19 ACTR2 TBL1X LRPPRC ZMYND8 GTF2H5 ZSWIM8 TXNDC9 FLCN APEX1 IDH3B BCAS2 ACAT1 NDUFS2 NDUFA5 CCND2 ATP5F1B SPCS1 PSMB3 UQCR10 EIF3K SLC25A3 SDHC EIF2S1 SPEN ITFG1 TBCA ARPC1A COX8A PHIP SKIC8 KIFAP3 UBE2L3 NDUFS4 EIF5A GABRA2 TSNAX SMAP1 ENSA DCTN2 WWC3 ACP1 INPP5A

Column: pone.0226190.s004.xlsx-C108-ACTG1_ACTB
Caption: The gene membership per community are reported in **S4 Table**  The gene membership per community found by means of the proposed method.(XLSX)  Click here for additional data file
Genes (34): MLF2 FBXO21 MRPS27 PEBP1 ATP6V0D1 VAMP2 YWHAZ POLR2E FKBP3 PSMC1 TMEM59L TUBB3 TUBB COPS7A PRMT1 RGL2 DUSP7 NDRG4 AP2S1 VDAC1 MACF1 TCEAL2 MDH2 COA3 SNX17 C5orf22 NME1 GPI PSMB7 TOMM20 TUFM ACOT7 GOT1 TUBB4B

Column: pone.0226190.s004.xlsx-C109-UCHL1
Caption: The gene membership per community are reported in **S4 Table**  The gene membership per community found by means of the proposed method.(XLSX)  Click here for additional data file
Genes (44): ATP6V1H UBE2N CISD1 LDOC1 ATP6V1E1 MYL12B TUBA4A SEH1L ATP6AP1 SCG5 PCMT1 NECAP1 G3BP2 TUG1 HSPA12A ATP6V1B2 DYNC1I1 ATP6V1G2 MAGED1 RNF187 FAIM2 PSMA1 ATXN10 AKAP11 PEX11B FGF13 UGP2 COPS4 OXCT1 CHP1 HPRT1 MRPS35 PRPS1 PJA2 LRRC8B MAP2K1 KLC1 CASD1 COX7A2L SUB1 CREBBP KIT YWHAH B4GAT1

Column: pone.0226190.s004.xlsx-C110-PFN2
Caption: The gene membership per community are reported in **S4 Table**  The gene membership per community found by means of the proposed method.(XLSX)  Click here for additional data file
Genes (5): MAPKAPK3 PITPNC1 ADD1 PSMB2 CDO1

Column: pone.0226190.s004.xlsx-C111-PLEKHB1
Caption: The gene membership per community are reported in **S4 Table**  The gene membership per community found by means of the proposed method.(XLSX)  Click here for additional data file
Genes (13): CSRP1 AURKAIP1 RUBCN UBTF HNRNPD COPB1 FIS1 RAB5B TNKS2 DNAJC9 APLP1 ATP5F1D STUB1

Column: pone.0226190.s004.xlsx-C112-CLTC
Caption: The gene membership per community are reported in **S4 Table**  The gene membership per community found by means of the proposed method.(XLSX)  Click here for additional data file
Genes (57): TXN ECE1 CSE1L NME4 DNAJB9 ATP5MJ STX10 SUCLA2 UQCRFS1 SRP72 CAB39 C1QBP ATP5PO ATP5MC3 CUTA TMEM126B SH3BP5 PSMD6 PAFAH1B1 UBE2E3 TPD52 GLO1 UBL5 RAP1GDS1 DYRK1A SNCA STRAP PDGFB NDUFB6 UQCRC2 NDUFAB1 ATP5PD PSMC2 COPS5 CHCHD2 USP14 ATP5MG SNRNP27 HINT1 SF3A1 POLR2B ACTR10 SNU13 RRAGA EFEMP2 MARF1 MCTS1 CCSER2 RPL15 NDUFC1 DDX1 ATP6AP2 KIFBP ANKMY2 LRRC47 ANKRD46 SLIRP

Column: pone.0226190.s004.xlsx-C113-SNORD68_RPL13
Caption: The gene membership per community are reported in **S4 Table**  The gene membership per community found by means of the proposed method.(XLSX)  Click here for additional data file
Genes (37): PPP1CA CELF1 FAM89B RPS5 LRP3 TGFB1 COPS6 RPL29 EIF3L ZNF512B MGAT4B H1-10 SOBP CSDE1 PDE8B SUPT6H DRAP1 ZZEF1 KAT5 TMEM160 DUT SCAND1 RBM39 SETD3 KCNJ4 LTBP3 TMF1 SIK3 ZNF580 COL5A3 ABHD17A ANAPC5 MARK2 NENF BTBD2 H2AX HDLBP

Column: pone.0226190.s004.xlsx-C114-SNORD42A_RPL23A
Caption: The gene membership per community are reported in **S4 Table**  The gene membership per community found by means of the proposed method.(XLSX)  Click here for additional data file
Genes (56): ITGB4 MLC1 ZNF652 STOM YME1L1 PSMB4 SNX4 CYCS MRPL57 MAPK9 GSTO1 WIF1 GUK1 PTBP1 PFKFB3 CYC1 KMT5B KBTBD2 KDSR FAM13B DOCK4 PIP4K2A TCFL5 THOC1 CNR1 CLMN HSPA13 PBXIP1 HMGCS1 PSMD12 KIF1B FLNC CCP110 PGM1 TMX4 KCNN2 PUM2 KCNJ2 HLF PSMD14 ARPC2 N4BP2L2 LIMK2 SLTM SIPA1L1 PPT1 NEUROD6 PTPRK MIF RPS6KA5 CADPS2 RCHY1 SPON1 RTL8C ARAP2 FRYL

Column: pone.0226190.s004.xlsx-C115-FAM107A
Caption: The gene membership per community are reported in **S4 Table**  The gene membership per community found by means of the proposed method.(XLSX)  Click here for additional data file
Genes (31): MED13 RPA2 RNF114 NDUFA1 CBFB VCAN ASNS LETMD1 BCL2 AKR7A2 CHST3 SOD1 ZNF24 ITGA7 KCNN3 NAV2 MORF4L2 TNS3 GOLGA8A SLC25A1 PIEZO1 PLOD3 ATP6V0B NACC2 AQP1 LPIN1 KANK1 DAG1 ATP6V0E1 GPRASP1 LIMCH1

Column: pone.0226190.s004.xlsx-C116-GPX3
Caption: The gene membership per community are reported in **S4 Table**  The gene membership per community found by means of the proposed method.(XLSX)  Click here for additional data file
Genes (16): CALB1 SCGN NDUFS6 TOMM34 AMPH NRIP3 NAPA NCALD TRHDE PGAP4 GLRX HTR2C CHGB TAC1 RBM3 SST

Column: pone.0226190.s004.xlsx-C121-SEPT9
Caption: The gene membership per community are reported in **S4 Table**  The gene membership per community found by means of the proposed method.(XLSX)  Click here for additional data file
Genes (24): GADD45B SLC25A37 FPR1 STAB1 RFTN1 DEPP1 PLXNB2 PTPRF RBM15 HAMP ADM PGLS TSPAN31 DHRS3 HILPDA ROCK2 CD14 GADD45A CCL2 ZFP36 FLNA BTG2 ZIC1 PLCD1

Column: pone.0226190.s004.xlsx-C122-OGT
Caption: The gene membership per community are reported in **S4 Table**  The gene membership per community found by means of the proposed method.(XLSX)  Click here for additional data file
Genes (7): NBN RB1CC1 UBR2 CRKL CYRIB MARCHF6 RAPGEF4

Column: pone.0226190.s004.xlsx-C123-CYFIP1
Caption: The gene membership per community are reported in **S4 Table**  The gene membership per community found by means of the proposed method.(XLSX)  Click here for additional data file
Genes (7): PODXL TNPO3 FLT1 GYPC LHFPL2 HLA-DMB RBM15B
